Paper: PMC6908593
Gene lists read by software from the paper's tables and supplementary files (Rummagene). Names were converted to human gene symbols, whatever the organism studied; row order is not kept.

Column: 41598_2019_55293_MOESM1_ESM.docx-0-Gene; 41598_2019_55293_MOESM1_ESM.docx-2-Gene
Caption: (P < 0.05) were found for other WNT genes (Table 2 and Supplementary Tables **S1**)  Supplementary Info
Genes (5): WNT11 WNT3A WNT3 WNT9B WNT8A

Column: 41598_2019_Article_55293.nxml--Gene
Caption: gene approach to investigate the association of SNPs in/nearby WNT genes with AP (Table **1**)  Details of WNT genes investigatedWNT3A228022114228059650228064031WNT5AWNT8AWNT11WNT34678823746794621WNT9B
Genes (6): WNT3 WNT5A WNT9B WNT11 WNT3A WNT8A
